Paper: PMC3637169
Gene lists read by software from the paper's tables and supplementary files (Rummagene). Names were converted to human gene symbols, whatever the organism studied; row order is not kept.

Column: 1752-0509-7-25-S8.txt--1q25_1
Caption: S1, Additional file 6: Figure S2, in Additional file 7: Table S5, Additional file **8**  Additional file 8GISTIC peak amplifications scores  Click here for file
Genes (16): CACYBP, ASTN1, KLHL20, CENPL, BRINP2, DARS2, ZBTB37, GPR52, MRPS14, RC3H1, SERPINC1, TNR, RABGAP1L, TNN, COP1, PAPPA2

Column: 1752-0509-7-25-S8.txt--3q12_3
Caption: S1, Additional file 6: Figure S2, in Additional file 7: Table S5, Additional file **8**  Additional file 8GISTIC peak amplifications scores  Click here for file
Genes (122): QTRT2, NECTIN3, LSAMP, MYLK, PHLDB2, ARGFX, ROPN1, PLA1A, CD80, ZBTB11, CCDC54, CCDC14, TMPRSS7, KALRN, ZNF80, SLC15A2, ZPLD1, DTX3L, COX17, C3orf52, STXBP5L, SLC12A8, GCSAM, HSPBAP1, ADPRH, CEP97, RMP64, GPR156, GUCA1C, HCLS1, SLC9C1, USF3, CD200, EAF2, GOLGB1, MYH15, CCDC80, POGLUT1, ZBED2, IGSF11, FBXO40, SLC35A5, NAA50, TRMT10C, PDIA5, GAP43, ABHD10, SIDT1, RETNLB, DRD3, LRRC58, TAGLN3, CASR, MIX23, HHLA2, NR1I2, WDR5B, ARHGAP31, ADCY5, SEC22A, ATG3, PARP14, DZIP3, RABL3, CFAP91, PARP9, TIGIT, BBX, NXPE3, ITGB5, FAM162A, PLCXD2, CFAP44, GRAMD1C, CD200R1L, SLC49A4, UMPS, B4GALT4, MORC1, HGD, CCDC191, CD96, TMEM39A, SPICE1, GSK3B, BOC, ZBTB20, POPDC2, ALCAM, MUC13, CBLB, CD86, GTPBP8, CD200R1, IQCB1, TRAT1, TIMMDC1, IFT57, TEX55, GTF2E1, HACD2, UPK1B, DPPA4, POLQ, ATP6V1A, ZNF148, CIP2A, ILDR1, ZDHHC23, PARP15, DPPA2, BTLA, PCNP, CSTA, RPL24, KPNA1, CD47, NDUFB4, SEMA5B, FSTL1, NFKBIZ, HEG1

Column: 1752-0509-7-25-S8.txt--5p13_2
Caption: S1, Additional file 6: Figure S2, in Additional file 7: Table S5, Additional file **8**  Additional file 8GISTIC peak amplifications scores  Click here for file
Genes (27): GDNF, RAD1, DNAJC21, UGT3A2, WDR70, NADK2, RANBP3L, EGFLAM, SKP2, RICTOR, SLC1A3, LIFR, NIPBL, AGXT2, C9, IL7R, PRLR, UGT3A1, CPLANE1, CAPSL, SPEF2, NUP155, OSMR, BRIX1, DAB2, LMBRD2, FYB1

Column: 1752-0509-7-25-S8.txt--6p21_32
Caption: S1, Additional file 6: Figure S2, in Additional file 7: Table S5, Additional file **8**  Additional file 8GISTIC peak amplifications scores  Click here for file
Genes (57): FKBPL, GPSM3, ATF6B, DDAH2, HSPA1B, MSH5, LTA, SAPCD1, AGER, VARS1, TNF, C4B, MPIG6B, DXO, VWA7, CLIC1, LTB, LY6G6C, PPT2, EGFL8, NOTCH4, GPANK1, APOM, NCR3, LY6G5C, LY6G5B, BAG6, ZBTB12, TNXB, RNF5, HSPA1A, C4A, BTNL2, TSBP1, HLA-DRA, PRRC2A, CYP21A2, AGPAT1, PBX2, LSM2, C6orf47, CFB, LST1, NEU1, LY6G6D, C2, NELFE, EHMT2, HSPA1L, AIF1, PRRT1, SKIC2, LY6G6F, WHR1, ABHD16A, CSNK2B, SLC44A4

Column: 1752-0509-7-25-S8.txt--7q21_13
Caption: S1, Additional file 6: Figure S2, in Additional file 7: Table S5, Additional file **8**  Additional file 8GISTIC peak amplifications scores  Click here for file
Genes (99): PON3, AKAP9, CLDN12, CYP51A1, ASB4, PVRIG, ZBED8L, SRI, CYP3A5, ZSCAN21, AP4M1, DLX5, SEMA3D, ANKIB1, TFPI2, SGCE, GAL3ST4, BHLHA15, STEAP1, ZKSCAN5, GRM3, ELAPOR2, SDHAF3, CROT, PEX1, ABCB4, SLC25A13, PON1, CYP3A43, FAM133B, GNG11, ASNS, BET1, GATAD1, GNGT1, ZNF804B, GPC2, RUNDC3B, MTERF1, ARPC1B, VPS50, DYNC1I1, PON2, ABCB1, KRIT1, STAG3, ATP5MF, PDAP1, CYP3A4, STEAP4, FZD1, DMTF1, PTCD1, ARPC1A, SAMD9, STEAP2, AZGP1, PPP1R9A, SMURF1, TMEM243, COPS6, CDK14, TRAPPC14, BUD31, CASD1, TAC1, LMTK2, ZKSCAN1, COL1A2, DBF4, TRRAP, ZNF3, NPTX2, ZNF394, ADAM22, TAF6, GTPBP10, CNPY4, SLC25A40, ZNF655, CALCR, SAMD9L, TRIM4, BRI3, TMEM130, PDK4, CPSF4, PILRB, PEG10, ZSCAN25, SEMA3A, GJC3, CYP3A7, BAIAP2L1, MCM7, CDK6, OR2AE1, ZNF789, DLX6

Column: 1752-0509-7-25-S8.txt--9p13_2
Caption: S1, Additional file 6: Figure S2, in Additional file 7: Table S5, Additional file **8**  Additional file 8GISTIC peak amplifications scores  Click here for file
Genes (9): GNE, GLIPR2, ZCCHC7, RNF38, MELK, CCIN, RECK, PAX5, CLTA

Column: 1752-0509-7-25-S8.txt--11q23_3
Caption: S1, Additional file 6: Figure S2, in Additional file 7: Table S5, Additional file **8**  Additional file 8GISTIC peak amplifications scores  Click here for file
Genes (6): DSCAML1, FXYD6, TMPRSS13, FXYD2, IL10RA, CEP164

Column: 1752-0509-7-25-S8.txt--12q14_1
Caption: S1, Additional file 6: Figure S2, in Additional file 7: Table S5, Additional file **8**  Additional file 8GISTIC peak amplifications scores  Click here for file
Genes (40): CPSF6, GRIP1, AVPR1A, C12orf56, SAXO6, XPOT, LRRC10, PPM1H, NUP107, SLC35E3, FRS2, MON2, YEATS4, IFNG, IRAK3, USP15, RASSF3, HMGA2, DYRK2, CAND1, MDM2, TBK1, IL26, GNS, LYZ, IL22, CCT2, WIF1, SRGAP1, TAFA2, CPM, TMBIM4, DPY19L2, LEMD3, MSRB3, BEST3, LLPH, HELB, RAP1B, RXYLT1

Column: 1752-0509-7-25-S8.txt--13q32_3
Caption: S1, Additional file 6: Figure S2, in Additional file 7: Table S5, Additional file **8**  Additional file 8GISTIC peak amplifications scores  Click here for file
Genes (29): UBAC2, OXGR1, GPC5, FARP1, CLDN10, IPO5, UGGT2, GPR180, GPC6, GPR183, MBNL2, PCCA, DNAJC3, TM9SF2, GPR18, ZIC2, SOX21, DOCK9, TGDS, RAP2A, CLYBL, ZIC5, SLC15A1, DCT, ABCC4, HS6ST3, DZIP1, RNF113B, STK24

Column: 1752-0509-7-25-S8.txt--19q13_33
Caption: S1, Additional file 6: Figure S2, in Additional file 7: Table S5, Additional file **8**  Additional file 8GISTIC peak amplifications scores  Click here for file
Genes (244): ZNF613, ZNF628, GALP, CPT1C, ZNF787, MYADM, CNOT3, KLK15, ZNF577, PTPRH, SYT3, LILRB3, ZNF611, LILRA2, VN1R4, ZNF28, HRC, ZNF444, KLK1, DKKL1, VRK3, CACNG7, ZNF71, MED25, CGB8, TMEM86B, KIR2DL1, PPP1R15A, FTL, ALDH16A1, NUP62, PPFIA3, KLK14, TRPM4, ZNF701, CGB1, ZNF784, RCN3, NLRP7, SIGLEC7, PLEKHA4, ZFP28, ZNF471, NUCB1, CLEC11A, TMC4, HAS1, TULP2, ETFB, LILRB2, CD33, KLK5, LENG9, PTOV1, ZNF468, SLC6A16, SIGLEC14, ZNF528, LILRB4, IL11, ZNF616, BCL2L12, GPR32, CGB7, HSPBP1, KLK13, ZNF816, ZNF83, LILRA3, PTH2, SYT5, TSKS, ZNF160, TEAD2, CCDC106, CLDND2, KLK11, NLRP8, ZNF583, NLRP2, LILRA5, ZNF766, TBC1D17, KLK6, ACP4, RDH13, NLRP4, ZNF582, ZNF350, ZNF610, FCGRT, LILRB5, SIGLEC12, NAT14, UBE2S, GARIN5A, KIR2DS4, ZIM3, RPL28, VSTM1, GYS1, ZNF808, HSD17B14, NR1H2, CTU1, KMT5C, SIGLEC8, PRKCG, KIR3DL3, KLK9, PRR12, KLK12, ISOC2, COX6B2, IL4I1, RPL13A, KIR3DL1, LILRA4, ATF5, SCAF1, FIZ1, ZNF667, NLRP11, ZNF470, PRRG2, SNRNP70, BRSK1, IZUMO2, NLRP5, NLRP9, ZIM2, ZNF615, PRPF31, FPR1, KCNA7, CGB2, ZNF331, ZNF761, PEG3, IRF3, JOSD2, ZNF600, VN1R2, FCAR, FUZ, LILRA1, POLD1, LRRC4B, PPP1R12C, ZNF649, CGB5, U2AF2, LAIR1, TTYH1, DHDH, NLRP12, EPN1, CACNG8, AP2A1, KLK8, NKG7, USP29, CD37, DNAAF3, SIGLEC6, ZNF473, NTF4, EMC10, CDC42EP5, SIGLEC5, ZNF320, ZNF614, KLK10, PNKP, RUVBL2, SHANK1, TNNI3, KLK4, ZNF578, LIM2, ZNF835, NLRP13, ZNF347, KCNC3, SLC17A7, CEACAM18, LILRA6, CACNG6, PIH1D1, MBOAT7, LILRB1, FPR2, PPP2R1A, ZNF581, ZNF415, SPIB, LENG8, ZNF765, ZNF480, KLK7, MYH14, GP6, FPR3, RPS9, FLT3LG, ZNF579, PPP6R1, MYBPC2, TSEN34, AKT1S1, DPRX, TMEM190, EPS8L1, NDUFA3, SIGLEC9, KLK3, KIR3DL2, ZNF524, TNNT1, LAIR2, RPS11, NCR1, ZNF677, ZNF432, PRMT1, KIR2DL4, ZNF813, LHB, NOSIP, SIGLEC11, OSCAR, LENG1, KIR2DL3, ZSCAN5A, SIGLEC10, TFPT, ZNF580, KLK2, NAPSA, ZNF665, BAX, ZNF175, RRAS, LIN7B

Column: 1752-0509-7-25-S9.txt--1p36_31
Caption: in Additional file 7: Table S5, Additional file 8: Table S6, and Additional file **9**  Additional file 9GISTIC peak deletions scores  Click here for file
Genes (9): HES3, ACOT7, ICMT, CHD5, RPL22, RNF207, GPR153, KCNAB2, NPHP4

Column: 1752-0509-7-25-S9.txt--1q42_12
Caption: in Additional file 7: Table S5, Additional file 8: Table S6, and Additional file **9**  Additional file 9GISTIC peak deletions scores  Click here for file
Genes (6): LIN9, ITPKB, ACBD3, MIXL1, PARP1, STUM

Column: 1752-0509-7-25-S9.txt--2q22_3
Caption: in Additional file 7: Table S5, Additional file 8: Table S6, and Additional file **9**  Additional file 9GISTIC peak deletions scores  Click here for file
Genes (5): KYNU, ZEB2, ARHGAP15, QTMAN, LRP1B

Column: 1752-0509-7-25-S9.txt--6q21
Caption: in Additional file 7: Table S5, Additional file 8: Table S6, and Additional file **9**  Additional file 9GISTIC peak deletions scores  Click here for file
Genes (30): CDC40, CEP57L1, AK9, WASF1, DDO, PDSS2, FIG4, MTRES1, SESN1, RTN4IP1, PRDM1, BEND3, SLC22A16, MICAL1, SOBP, SCML4, SEC63, OSTM1, AFG1L, SMPD2, PPIL6, QRSL1, GPR6, CD164, SNX3, ZBTB24, ATG5, ARMC2, FOXO3, NR2E1

Column: 1752-0509-7-25-S9.txt--7q32_1
Caption: in Additional file 7: Table S5, Additional file 8: Table S6, and Additional file **9**  Additional file 9GISTIC peak deletions scores  Click here for file
Genes (32): COPG2, IRF5, GARIN1A, UBE2H, CEP41, RBM28, FLNC, CPA1, LRRC4, MEST, SND1, IMPDH1, CALU, AHCYL2, CPA4, TMEM209, SMO, TNPO3, HILPDA, SSMEM1, CPA5, CCDC136, ZC3HC1, ATP6V1F, STRIP2, METTL2B, NRF1, TSPAN33, LEP, CPA2, GARIN1B, OPN1SW

Column: 1752-0509-7-25-S9.txt--8p23_3
Caption: in Additional file 7: Table S5, Additional file 8: Table S6, and Additional file **9**  Additional file 9GISTIC peak deletions scores  Click here for file
Genes (6): DLGAP2, ARHGEF10, ERICH1, KBTBD11, CLN8, MYOM2

Column: 1752-0509-7-25-S9.txt--10q24_32
Caption: in Additional file 7: Table S5, Additional file 8: Table S6, and Additional file **9**  Additional file 9GISTIC peak deletions scores  Click here for file
Genes (69): FBXW4, ITPRIP, PDCD4, GSTO1, GSTO2, ZDHHC6, SLC68A1, VTI1A, LBX1, FGF8, SORCS3, GBF1, PCGF6, PSD, XPNPEP1, SMNDC1, BORCS7, ARMH3, CUEDC2, LDB1, CFAP58, HPS6, TECTB, GPAM, FBXL15, SUFU, TRIM8, TLX1, SORCS1, AS3MT, ATP5MK, CNNM2, SHOC2, CALHM1, CFAP43, DPCD, BTRC, STN1, ACTR1A, TAF5, SFXN2, SFR1, KCNIP2, PITX3, INA, NEURL1, C10orf95, WBP1L, NFKB2, ADD3, COL17A1, ADRA2A, NOLC1, SMC3, CALHM2, SH3PXD2A, MXI1, PDCD11, PPRC1, ARL3, CYP17A1, ELOVL3, OGA, NT5C2, ACSL5, DUSP5, NPM3, POLL, SLK

Column: 1752-0509-7-25-S9.txt--13q14_3
Caption: in Additional file 7: Table S5, Additional file 8: Table S6, and Additional file **9**  Additional file 9GISTIC peak deletions scores  Click here for file
Genes (14): ARL11, KCNRG, TRIM13, SPRYD7, RCBTB1, CDADC1, EBPL, FNDC3A, CYSLTR2, KPNA3, PHF11, CAB39L, MLNR, SETDB2

Column: 1752-0509-7-25-S9.txt--16q12_2
Caption: in Additional file 7: Table S5, Additional file 8: Table S6, and Additional file **9**  Additional file 9GISTIC peak deletions scores  Click here for file
Genes (31): MT1E, CES1, IRX3, IRX5, MMP2, MT1A, MT1G, NLRC5, MT2A, FTO, SLC12A3, HERPUD1, OGFOD1, MT1X, NUP93, AMFR, MT1M, SLC6A2, MT3, MT1B, CETP, GNAO1, MT4, BBS2, MT1F, IRX6, NUDT21, MT1H, CES5A, LPCAT2, CAPNS2

Column: 1752-0509-7-25-S9.txt--17p13_1
Caption: in Additional file 7: Table S5, Additional file 8: Table S6, and Additional file **9**  Additional file 9GISTIC peak deletions scores  Click here for file
Genes (17): TNFSF12, CD68, ZBTB4, SENP3, POLR2A, SOX15, MPDU1, TNFSF12-TNFSF13, SHBG, CHRNB1, ATP1B2, TP53, EIF4A1, SAT2, SLC35G6, FXR2, TNFSF13

Column: 1752-0509-7-25-S9.txt--18q22_3
Caption: in Additional file 7: Table S5, Additional file 8: Table S6, and Additional file **9**  Additional file 9GISTIC peak deletions scores  Click here for file
Genes (6): CD226, CBLN2, SOCS6, RTTN, DOK6, NETO1
